Paper: PMC8453223 (part 1 of 3)
Source: Rummagene, which extracts columns of genes from supplementary tables. Genes are given as human symbols even where the study used another organism, and not in the table's order.

Column: mmc2.xlsx-TableS1_peptidelist-Gene
Caption: Supplemental Table S1
Genes (5): EGFR, MAPK8, SLC2A1, SOS1, WIPF1

Column: mmc10.xlsx-TableS6_evosep-Gene_names
Caption: Supplemental Table S9
Genes (1295): AAAS, ABCB6, ABCB7, ABCC1, ABCD1, ABCD3, ABCF1, ABCF2, ACACA, ACAD9, ACADVL, ACAT1, ACLY, ACOT9, ACSL3, ACSL4, ACTB, ACTG1, ACTL6A, ACTR1A, ADAR, ADGRF5, ADGRG1, ADRM1, AFG3L2, AGK, AGPS, AHNAK, AHNAK2, AIFM1, AIMP1, AIMP2, AK4, ALCAM, ALDH18A1, ALDH1B1, ALDH3A2, ALDOA, ALG1, ALG3, ALG5, ALYREF, ANAPC7, AP2A1, AP2B1, AP2M1, AP2S1, AP3B1, AP3D1, API5, APMAP, APOL2, ARCN1, ARF4, ARF5, ARF6, ARFGEF1, ARFGEF2, ARHGEF2, ARL1, ARL6IP4, ARL6IP5, ARMC6, ARMCX3, ASPH, ASPM, ATAD3A, ATAD3B, ATG5, ATL3, ATM, ATP1A1, ATP1B1, ATP1B3, ATP2A2, ATP2B1, ATP4A, ATP5F1A, ATP5F1B, ATP5F1C, ATP5F1D, ATP5IF1, ATP5ME, ATP5MF, ATP5MG, ATP5MK, ATP5PB, ATP5PD, ATP5PF, ATP5PO, ATP6V1A, ATP6V1H, ATR, ATXN10, AUP1, AURKB, B2M, B4GALT1, BAG2, BASP1, BAZ1B, BCAP31, BCLAF1, BRAT1, BRIX1, BRMS1, BSG, BST2, BTAF1, BTF3, BZW1, BZW2, C19orf53, C1QBP, C1orf35, C8orf33, CAD, CALD1, CALR, CALU, CAND1, CANX, CAP1, CAPRIN1, CAPZA1, CAPZB, CAV1, CAVIN1, CBX3, CCAR2, CCDC47, CCDC51, CCT2, CCT3, CCT4, CCT5, CCT6A, CCT6B, CCT7, CCT8, CD2BP2, CD44, CD46, CD55, CD59, CD63, CD9, CDC42, CDIPT, CDK1, CDKN2A, CDKN2AIP, CEBPZ, CELF1, CEPT1, CERS2, CFL1, CHCHD3, CHERP, CHP1, CHTOP, CIAO1, CIAO2B, CIP2A, CISD1, CISD2, CKAP4, CKAP5, CLASP1, CLASP2, CLINT1, CLN6, CLPTM1, CLPTM1L, CLPX, CLTA, CLTB, CLTC, CLU, CNIH4, CNN2, CNOT1, CNOT10, CNOT9, CNP, COG5, COG6, COG7, COMT, COPA, COPB1, COPB2, COPE, COPG1, COPS2, COPS3, COPS4, COQ8A, COQ8B, COX15, COX20, COX4I1, COX5A, COX5B, COX6A1, COX6B1, COX6C, COX7A2, COX7A2L, COXFA4, CPS1, CPSF6, CPSF7, CPT1A, CRTAP, CSE1L, CSNK1A1, CTNNA1, CTNNA2, CTNNB1, CTNND1, CTPS1, CTTN, CUL2, CUL4A, CUL4B, CXCR4, CYB5A, CYB5B, CYB5R1, CYB5R3, CYC1, CYP51A1, DAD1, DARS1, DCD, DDB1, DDOST, DDX18, DDX20, DDX21, DDX23, DDX24, DDX31, DDX46, DDX47, DDX5, DDX52, DDX55, DDX56, DECR1, DEGS1, DEK, DERL1, DERL2, DHCR7, DHRS1, DHRS7B, DHX30, DHX37, DHX9, DIAPH3, DIMT1, DLST, DNAAF5, DNAJA1, DNAJA2, DNAJA3, DNAJC13, DNM1L, DOCK5, DOLPP1, DPM1, DPM3, DPY19L1, DSTN, DTYMK, DUSP19, DYNC1H1, DYNC1LI1, DYNC1LI2, EARS2, EBP, ECE1, ECH1, ECI2, EDC4, EDIL3, EEF1B2, EEF1D, EEF1G, EEF2, EFTUD2, EHD1, EHD2, EHD4, EIF2B1, EIF2B4, EIF2S1, EIF2S2, EIF3A, EIF3B, EIF3D, EIF3E, EIF3F, EIF3G, EIF3I, EIF3L, EIF4A1, EIF4E2, EIF4G1, EIF4G2, EIF5, EIF5B, EIF6, ELAVL1, ELMO2, ELOB, ELOC, ELOVL1, ELOVL5, EMC1, EMC2, EMD, ENO1, ENY2, EPHX1, EPPK1, EPRS1, ERAL1, ERGIC1, ERGIC2, ERGIC3, ERH, ERLIN1, ERLIN2, ESYT1, ESYT2, ETF1, EWSR1, EXOC1, EXOC2, EXOC3, EXOC4, EXOC5, EXOC6, EXOC6B, EXOC7, F8, FADS1, FADS2, FADS3, FAF2, FAM120A, FAM162A, FANCD2, FANCI, FAR1, FARP1, FASN, FASTKD2, FASTKD3, FASTKD4, FASTKD5, FAU, FDFT1, FEN1, FIS1, FKBP11, FKBP4, FKBP8, FLNA, FLNB, FLOT1, FLOT2, FMNL1, FRG1, FRYL, FTSJ3, FUBP1, FUBP3, G3BP1, G3BP2, G6PC3, GALNT1, GALNT2, GALNT7, GANAB, GAPDH, GAPVD1, GBF1, GCLM, GCN1, GDI2, GEMIN4, GEMIN5, GFPT1, GIGYF2, GLS, GLYR1, GNAI2, GNB1, GNB2, GNG12, GNL2, GNL3, GNL3L, GOLIM4, GOSR1, GOSR2, GPAA1, GPAT4, GPD1L, GPD2, GPS1, GPX8, GRB2, GSTK1, GSTP1, GTF2I, GTPBP4, GTPBP6, H1-10, H1-2, H1-3, H1-5, H3-7, H4C1, HACD3, HACL2, HADHA, HADHB, HCCS, HDAC1, HDLBP, HEATR1, HELLS, HERC2, HIGD1A, HIGD2A, HLA-A, HLA-B, HLA-C, HM13, HMGB2, HMOX1, HMOX2, HNRNPA0, HNRNPA2B1, HNRNPC, HNRNPD, HNRNPF, HNRNPH1, HNRNPK, HNRNPM, HNRNPU, HP1BP3, HRAS, HSD17B10, HSD17B11, HSD17B12, HSD17B4, HSDL2, HSP90AA1, HSP90AB1, HSP90B1, HSPA5, HSPA8, HSPA9, HSPB1, HSPD1, HSPE1, HTATIP2, HTT, HUWE1, HYOU1, IARS1, ICMT, IER3IP1, IFITM3, IKBIP, ILK, IMMT, IMPDH2, INF2, INPPL1, INTS1, INTS10, INTS5, INTS7, IPO11, IPO4, IPO5, IPO7, IPO8, IPO9, IQGAP1, IQGAP2, IQGAP3, ITGA11, ITGA3, ITGA5, ITGA6, ITGAV, ITGB1, ITGB6, ITPR1, ITPR3, ITPRIP, JAGN1, JAKMIP3, JUP, KARS1, KAT6A, KHDRBS1, KHSRP, KIF20A, KIF22, KIF23, KIF5B, KNTC1, KPNA2, KPNB1, KRT18, KRT6B, KRT8, KSR1, KTN1, L1CAM, LAMP1, LARS1, LARS2, LAS1L, LBR, LCLAT1, LDHA, LDHB, LETM1, LGALS1, LMAN1, LMAN2, LMF2, LMNA, LMO7, LONP1, LPCAT1, LPCAT3, LPGAT1, LPL, LRPPRC, LRRC59, LTN1, LUC7L, LUC7L2, LUC7L3, MACROH2A1, MAGED2, MAGT1, MAN1B1, MAP2K2, MAP4, MAP7, MAP7D1, MAPRE2, MARCKS, MAT2A, MATN2, MATR3, MAU2, MBOAT7, MCAM, MCM3, MCM5, MCM6, MCM7, MCU, MCUR1, MDN1, MED23, MFF, MFN2, MGST1, MGST2, MICOS13, MIF, MKI67, MKKS, MLEC, MLKL, MLST8, MMGT1, MMS19, MOB3A, MOGS, MON2, MPC2, MPDU1, MPV17, MRPL14, MRPL16, MRPL20, MRPL21, MRPL22, MRPL23, MRPL24, MRPL37, MRPL46, MRPL47, MRPS15, MRPS27, MRPS30, MRPS34, MRPS7, MRTO4, MSH2, MSH6, MSI2, MSMO1, MSN, MT-ATP6, MT-ATP8, MT-CO2, MTA2, MTCH1, MTCH2, MTDH, MTFMT, MTG1, MTHFD1, MTHFD1L, MTOR, MTPAP, MTREX, MYADM, MYBBP1A, MYH9, MYL6, MYO10, MYO15A, MYO1B, MYO1C, MYO1E, MYOF, NACA, NAMPT, NAP1L1, NAP1L4, NAPA, NCAPD2, NCAPD3, NCAPG, NCAPG2, NCAPH, NCBP1, NCDN, NCEH1, NCLN, NDUFA12, NDUFA5, NDUFA6, NDUFA8, NDUFA9, NDUFAF2, NDUFAF4, NDUFB10, NDUFB11, NDUFB3, NDUFB4, NDUFB5, NDUFS1, NDUFS2, NDUFS3, NDUFS8, NEK7, NELFB, NES, NF1, NIBAN2, NIPBL, NKRF, NLRP13, NME1, NNMT, NNT, NOC2L, NOC3L, NOL9, NOLC1, NONO, NOP14, NOP53, NOP58, NOP9, NPM1, NQO1, NR3C1, NSA2, NSDHL, NSF, NSUN2, NT5DC2, NUCLEOLIN, NUDC, NUDT21, NUMA1, NUP155, NUP160, NUP188, NUP205, NUP214, NUP85, NUP88, NUP93, NXF1, OPA1, ORC3, ORC5, OSTC, OTULINL, OXA1L, OXCT1, P4HB, PABPC1, PAM16, PARP1, PAX7, PC, PCBP1, PCID2, PCMT1, PCNA, PCYOX1, PDCD10, PDCD6, PDCD6IP, PDE3A, PDHB, PDIA3, PDIA6, PDS5A, PDS5B, PDXDC1, PELP1, PES1, PEX11B, PEX16, PEX3, PFKL, PFKM, PFKP, PGAM5, PGK1, PGRMC1, PGRMC2, PHB1, PHB2, PHGDH, PI4KA, PIGK, PIGS, PIGT, PIGU, PKHD1L1, PKM, PKP3, PLAA, PLCG1, PLEKHG7, PLIN3, PLP2, PLXNB2, PNPLA6, PODXL, POLDIP3, POLQ, POLR2E, POLRMT, PON2, POR, PPIA, PPIB, PPIH, PPIL4, PPP2R1A, PPP2R5C, PPT1, PRDX1, PRDX2, PRKAA1, PRKAR2A, PRKCSH, PRKDC, PRORP, PRPF19, PRPF3, PRPF4, PRPF6, PRPF8, PSIP1, PSMA4, PSMA5, PSMA6, PSMB5, PSMC1, PSMC2, PSMC3, PSMC4, PSMC5, PSMC6, PSMD1, PSMD11, PSMD12, PSMD13, PSMD14, PSMD2, PSMD3, PSMD4, PSMD5, PSMD6, PSMD7, PSMD8, PSME3, PTBP1, PTDSS1, PTGES2, PTMA, PTP4A1, PTPMT1, PTPN1, PTRH2, PUF60, PUM1, PUM3, PYCR1, QPCTL, RAB10, RAB14, RAB18, RAB1A, RAB1B, RAB21, RAB31, RAB32, RAB34, RAB35, RAB3GAP2, RAB5C, RAB5IF, RAB7A, RAB8A, RAC1, RACGAP1, RACK1, RAD50, RAN, RANBP1, RANBP2, RANBP6, RANGAP1, RAP1GDS1, RARS1, RARS2, RBBP4, RBBP7, RBM14, RBM17, RBM39, RBMX, RBX1, RCC2, RCN1, RCN2, RDH11, REEP5, RELCH, RER1, RFC1, RFC2, RFC3, RFC4, RFC5, RHEB, RHOA, RHOC, RHOG, RHOT2, RICTOR, RIF1, RNF213, RNPS1, RP1, RPL10, RPL10A, RPL11, RPL12, RPL13, RPL14, RPL15, RPL17, RPL18, RPL18A, RPL19, RPL21, RPL22, RPL23, RPL23A, RPL24, RPL26L1, RPL27, RPL27A, RPL28, RPL29, RPL3, RPL30, RPL31, RPL32, RPL34, RPL35, RPL35A, RPL36, RPL37A, RPL38, RPL4, RPL5, RPL6, RPL7, RPL7A, RPL7L1, RPL8, RPL9, RPLP1, RPLP2, RPN1, RPN2, RPRD1A, RPS10, RPS11, RPS12, RPS13, RPS14, RPS15, RPS15A, RPS16, RPS18, RPS19, RPS19BP1, RPS2, RPS20, RPS21, RPS23, RPS24, RPS25, RPS27, RPS27L, RPS28, RPS29, RPS3, RPS3A, RPS5, RPS6, RPS7, RPS8, RPS9, RPSA, RRBP1, RRM1, RRP1, RRP12, RRP1B, RTN3, RTN4, RUVBL1, RUVBL2, S100A10, S100A11, S100A13, S100A16, S100A6, SACM1L, SAFB2, SAMM50, SART1, SCAMP3, SCARB1, SCARB2, SCCPDH, SCD, SCEL, SCO1, SCP2, SCYL1, SDAD1, SDHA, SDHB, SEC11A, SEC13, SEC22B, SEC31A, SEC61A1, SEC61B, SEC62, SEC63, SELENOK, SENP3, SERBP1, SERPINH1, SET, SF3A3, SF3B1, SF3B2, SF3B3, SF3B5, SF3B6, SFPQ, SFXN1, SFXN3, SGPL1, SH3GL1, SHMT2, SHROOM3, SIGMAR1, SKIC2, SKIC3, SKIC8, SLC16A1, SLC16A3, SLC1A5, SLC25A1, SLC25A10, SLC25A11, SLC25A12, SLC25A13, SLC25A19, SLC25A22, SLC25A24, SLC25A3, SLC25A4, SLC25A5, SLC25A6, SLC27A4, SLC2A1, SLC30A5, SLC30A7, SLC35B2, SLC35E1, SLC35F6, SLC38A5, SLC39A14, SLC39A7, SLC3A2, SLC43A3, SLC7A11, SLC7A5, SLC7A6, SLIRP, SLTM, SMARCA2, SMARCA4, SMARCA5, SMARCE1, SMC1A, SMC2, SMC3, SMC4, SMN1, SMPD4, SMU1, SND1, SNRNP200, SNRNP70, SNRPA1, SNRPC, SNRPD1, SNRPD2, SNRPD3, SNRPE, SNRPF, SNTB2, SOAT1, SPCS1, SPCS2, SPCS3, SPNS1, SPTLC1, SQOR, SQSTM1, SRCAP, SRP14, SRP19, SRP54, SRP68, SRP72, SRP9, SRPRA, SRPRB, SRRM2, SRSF1, SRSF3, SRSF5, SRSF6, SRSF7, SSBP1, SSR1, SSR3, SSR4, SSRP1, STARD9, STAT1, STAT3, STIP1, STOM, STOML2, STT3A, STT3B, STX5, SUB1, SUGP2, SUMO1, SUN2, SUPT16H, SURF4, SURF6, SYMPK, SYPL1, TAGLN2, TAMM41, TAP1, TAPBP, TARDBP, TARS1, TAS1R3, TBC1D10B, TBCD, TBL2, TCOF1, TCP1, TECR, TELO2, TEX10, TFAM, TFB1M, TFB2M, TFRC, THRAP3, TIMM21, TIMM44, TIMM50, TIMM9, TKT, TLN1, TM9SF2, TM9SF3, TM9SF4, TMA7, TMCO1, TMED10, TMED2, TMED4, TMED7, TMED9, TMEM109, TMEM126A, TMEM14C, TMEM161A, TMEM165, TMEM205, TMEM214, TMEM33, TMEM41B, TMEM43, TMEM63A, TMEM87A, TMPO, TMSB10, TMSB4X, TMT1A, TMTC3, TMX1, TMX2, TMX3, TNPO1, TNPO3, TOMM20, TOMM22, TOMM40, TOMM70, TOP1, TOR1AIP1, TOR1AIP2, TPD52L2, TPI1, TPR, TRAM1, TRAP1, TRIM28, TRIM4, TRIP12, TRIP13, TRMT10C, TRRAP, TSPO, TTC9C, TTI1, TTI2, TUBA1B, TUBA1C, TUBA4A, TUBB, TUBB4B, TUBB6, TUBB8, TUBGCP2, TUBGCP3, TUBGCP4, TUFM, TXN, TXNRD1, TYK2, U2AF1, U2AF2, U2SURP, UBAC2, UBE2G2, UBE2I, UBE3C, UBQLN1, UBQLN2, UBR4, UBTF, UFL1, UGT8, UMPS, UNC13D, UNC45A, UQCR10, UQCRB, UQCRC1, UQCRC2, UQCRH, UQCRQ, URB2, USO1, USP24, USP31, USP39, USP9X, UTP20, VAC14, VAMP3, VAMP7, VAMP8, VAPA, VAPB, VAT1, VCL, VCP, VDAC1, VDAC2, VDAC3, VIM, VKORC1, VMA21, VMP1, VPS35L, VPS51, VPS53, VWA8, WDR18, WLS, XPO1, XPO4, XPO5, XPO6, XPO7, XPOT, XRCC5, XRCC6, YARS1, YBX1, YIF1A, YIF1B, YIPF4, YIPF5, YME1L1, YWHAB, YWHAE, YWHAZ, ZC3HAV1, ZMPSTE24, ZNF219, ZNF34, ZNF512, ZNF622, ZRANB2, ZW10

Column: mmc7.xlsx-TableS3-Gene_names
Caption: Supplemental Table S6
Genes (1251): AAAS, ABCB6, ABCB7, ABCC1, ABCD1, ABCD3, ABCF1, ABCF2, ABCF3, ACACA, ACAD9, ACADVL, ACBD5, ACLY, ACOT8, ACOT9, ACSL3, ACSL4, ACTG1, ACTL6A, ACTN1, ACTN4, ACTR1A, ADRM1, AFG3L2, AGPS, AHNAK, AHNAK2, AIFM1, AIMP1, AIMP2, AK4, AKR1C2, AKR1C3, ALDH18A1, ALDH1B1, ALDH3A2, ALDH3B1, ALDOA, ALG1, ALG5, ALYREF, ANAPC2, ANAPC7, ANP32A, ANXA1, ANXA2, ANXA3, ANXA5, AP2B1, AP3B1, AP3D1, AP3M1, AP3S1, AP5Z1, API5, APMAP, APOB, APOL2, ARAF, ARCN1, ARF4, ARF5, ARF6, ARFGEF1, ARFGEF2, ARHGEF2, ARHGEF7, ARL1, ARL2, ARL6IP4, ARL6IP5, ARL8A, ARL8B, ARMC5, ARMC6, ARMCX2, ARMCX3, ASPH, ATAD3A, ATL3, ATM, ATP1A1, ATP1B1, ATP1B3, ATP2A2, ATP5F1A, ATP5F1B, ATP5F1C, ATP5ME, ATP5MG, ATP5MK, ATP5PB, ATP5PD, ATP5PF, ATP5PO, ATP6V1A, ATP6V1H, ATR, ATXN10, AUP1, AURKA, B2M, B4GALT1, BAG2, BAG6, BASP1, BAX, BCAP31, BDH1, BIN1, BRAT1, BRIX1, BSG, BST2, BTAF1, BZW1, BZW2, C1QBP, C1orf35, CAB39, CAD, CALR, CALU, CAND1, CANX, CAP1, CAPN2, CAPRIN1, CAPZA1, CAPZB, CAVIN1, CCDC124, CCDC47, CCT2, CCT3, CCT4, CCT5, CCT6A, CCT7, CCT8, CD2AP, CD2BP2, CD44, CD59, CDC37, CDC42, CDC5L, CDIPT, CDK1, CDK2, CDKAL1, CDKN2A, CEBPZ, CEP44, CEPT1, CERS2, CFL1, CHD4, CHEK1, CHLSN, CHMP2A, CHP1, CIAO1, CIAO2B, CIP2A, CISD1, CISD2, CKAP4, CKAP5, CKB, CLASP1, CLASP2, CLINT1, CLPTM1L, CLPX, CLTA, CLTB, CLTC, CLU, CNN2, CNOT1, CNOT10, CNOT11, CNOT2, CNOT3, CNOT9, CNP, CNPY2, COA7, COG1, COG2, COG3, COG4, COG5, COG6, COG7, COG8, COMMD9, COMT, COPA, COPB1, COPB2, COPE, COPG1, COPG2, COPS2, COQ8A, COQ8B, COX4I1, COX5A, COX5B, COXFA4, CPS1, CPT1A, CPT2, CS, CSE1L, CSNK1A1, CSTF2, CTNNA1, CTNND1, CTPS1, CTTN, CUL1, CUL2, CUL4A, CUL4B, CUTA, CXCR4, CYB5A, CYB5B, CYB5R1, CYB5R3, CYC1, CYCS, CYFIP1, CYRIB, DAD1, DARS1, DBNL, DCTN2, DDB1, DDOST, DDRGK1, DDX1, DDX11, DDX17, DDX20, DDX21, DDX23, DDX31, DDX39A, DDX39B, DDX41, DDX5, DDX52, DDX56, DECR1, DECR2, DEK, DERL1, DHCR7, DHRS3, DHRS7, DHX15, DHX30, DHX9, DIAPH2, DIAPH3, DIMT1, DNAAF5, DNAJA1, DNAJA3, DNAJC13, DNAJC19, DNAJC7, DNM2, DOCK1, DOCK5, DPM1, DSTN, DTYMK, DYNC1H1, DYNC1I2, DYNC1LI1, DYNC1LI2, DYNC2H1, DYNLRB1, EARS2, EBNA1BP2, EBP, ECH1, ECHS1, ECI2, EDC4, EDIL3, EEF1B2, EEF1D, EEF1G, EEF2, EFTUD2, EHD1, EHD2, EHD4, EIF2B4, EIF2S1, EIF3A, EIF3B, EIF3E, EIF3F, EIF3I, EIF3J, EIF3K, EIF3L, EIF4A1, EIF4E, EIF4G1, EIF4G2, EIF4H, EIF6, ELAC2, ELAVL1, ELMO2, ELOB, ELOC, EMC1, EMD, ENAH, ENO1, EPHX1, EPRS1, EPS15L1, ERAL1, ERCC2, ERGIC1, ERGIC3, ERLIN2, ESYT1, ESYT2, ETF1, EWSR1, EXOC1, EXOC2, EXOC3, EXOC4, EXOC5, EXOC6, EXOC6B, EXOC7, EXOC8, EXOSC10, EZR, FADS1, FADS2, FAF2, FAM120A, FANCA, FANCD2, FANCI, FAR1, FASN, FASTKD1, FASTKD2, FASTKD3, FASTKD4, FASTKD5, FAU, FDFT1, FEN1, FHL2, FHL3, FKBP11, FKBP8, FKBP9, FLNA, FLNB, FMNL1, FOCAD, FOLR1, FRG1, FRYL, FSCN1, FUBP1, FUBP3, FUS, G3BP1, G3BP2, G6PD, GABARAPL1, GALNT1, GALNT2, GALNT7, GANAB, GAPDH, GAPVD1, GART, GBA1, GBF1, GCDH, GCN1, GDI2, GEMIN2, GEMIN4, GEMIN6, GEMIN7, GEMIN8, GET3, GGCX, GIGYF2, GIT1, GLG1, GLMN, GNAI3, GNB2, GNL3, GNL3L, GOLGA2, GOLT1B, GPATCH4, GPC1, GPD2, GPI, GPX8, GRB2, GRSF1, GSDME, GSPT1, GSTK1, GSTP1, GTF2I, H1-10, H1-2, H1-5, H3C15, H4C1, HACD3, HACL2, HADHA, HADHB, HAT1, HCCS, HDAC2, HDGF, HEATR1, HEATR3, HEATR5A, HEATR6, HEBP1, HECTD3, HELLS, HERC2, HLA-A, HLA-B, HLA-C, HM13, HMGB1, HMOX1, HMOX2, HNRNPA0, HNRNPA2B1, HNRNPA3, HNRNPAB, HNRNPC, HNRNPD, HNRNPDL, HNRNPF, HNRNPH1, HNRNPK, HNRNPL, HNRNPM, HNRNPU, HNRNPUL1, HP1BP3, HSD17B10, HSD17B11, HSD17B12, HSD17B4, HSDL2, HSP90AA1, HSP90AB1, HSP90B1, HSPA4, HSPA5, HSPA8, HSPA9, HSPB1, HSPD1, HSPE1, HTATIP2, HTT, HUWE1, IARS1, ICMT, IGF2BP1, IGF2BP3, IGF2R, IKBIP, ILF2, ILF3, ILK, IMMT, IMPDH2, INF2, INPPL1, INTS1, INTS10, INTS13, INTS4, INTS5, INTS7, INTS8, IPO11, IPO13, IPO4, IPO5, IPO7, IPO8, IPO9, IQGAP1, IQGAP2, IQGAP3, ITGAV, ITGB1, ITPR1, ITPR3, ITPRIP, JUP, KANK2, KARS1, KHSRP, KIF14, KIF5B, KNTC1, KPNA2, KPNB1, KRT18, KTN1, L1CAM, LAMP1, LAMP2, LARS1, LAS1L, LBR, LDHA, LDHB, LETM1, LGALS1, LMAN1, LMAN2, LMF2, LMNA, LMNB1, LONP1, LPCAT1, LPCAT2, LPGAT1, LPL, LRPPRC, LRRC41, LRRC59, LSS, LTN1, LUC7L2, LYPLA2, MAGED2, MAGT1, MAP4, MAP7, MAP7D1, MAPKAP1, MAPRE1, MARCKS, MAT2A, MATR3, MBOAT7, MCAM, MCM2, MCM3, MCM4, MCM5, MCM7, MDH2, MDN1, MED15, MED23, MED24, MFF, MFN2, MGST1, MIF, MLEC, MLST8, MMS19, MOGS, MON2, MPDU1, MROH1, MRPL44, MRPS9, MSH2, MSH6, MSN, MTA2, MTCH2, MTDH, MTG1, MTHFD1, MTOR, MTPAP, MTREX, MTX1, MYBBP1A, MYH9, MYL6, MYO1C, MYO1E, MYOF, NACA, NADK2, NAP1L1, NAP1L4, NAPA, NASP, NAT10, NAT14, NBAS, NBEAL1, NBEAL2, NCAPD2, NCAPD3, NCAPG, NCAPG2, NCAPH, NCBP1, NCDN, NCEH1, NCLN, NCSTN, NDUFA6, NDUFA9, NDUFAF2, NEK7, NELFB, NELFE, NF1, NIPBL, NNMT, NNT, NOC2L, NOC4L, NOL9, NONO, NOP14, NOP2, NOP58, NOP9, NPEPPS, NPM1, NQO1, NR3C1, NRAS, NSDHL, NSF, NSUN2, NSUN5, NT5DC2, NTMT1, NUCLEOLIN, NUP155, NUP160, NUP188, NUP205, NUP210, NUP214, NUP85, NUP93, NUSAP1, OLA1, OPA1, ORC3, ORC4, OTULINL, OXCT1, P4HB, PA2G4, PACSIN2, PACSIN3, PAICS, PARK7, PARP1, PCBP1, PCBP2, PCID2, PCMT1, PCNA, PCYOX1, PDAP1, PDCD10, PDCD4, PDCD5, PDCD6, PDE3A, PDHA1, PDHB, PDIA3, PDIA4, PDIA6, PDS5A, PDS5B, PDXDC1, PEF1, PES1, PEX1, PEX11B, PEX16, PEX3, PEX6, PFKM, PFKP, PFN1, PGK1, PGRMC1, PGRMC2, PHB1, PHB2, PHF5A, PHGDH, PI4KA, PIGS, PIGT, PIK3CA, PIK3R2, PIK3R4, PITPNB, PKM, PKP3, PLA2G4A, PLAA, PLCG1, PLEC, PLIN3, PLS3, PLXNB2, PNPLA4, PNPLA6, PNPLA8, POLR2B, POLRMT, PON2, POR, PPIA, PPIB, PPP1CB, PPP1R13L, PPP2R1A, PPP2R5C, PPP2R5E, PRDX1, PRDX2, PRDX3, PRDX4, PRDX5, PRDX6, PRKAA1, PRKAR2A, PRKCSH, PRKDC, PRMT5, PRORP, PRPF19, PRPF3, PRPF31, PRPF4, PRPF6, PRPF8, PRPSAP1, PSAP, PSIP1, PSMA1, PSMA4, PSMA5, PSMA6, PSMA7, PSMB1, PSMB2, PSMC1, PSMC2, PSMC3, PSMC4, PSMC5, PSMC6, PSMD1, PSMD11, PSMD12, PSMD13, PSMD14, PSMD2, PSMD3, PSMD4, PSMD5, PSMD6, PSMD7, PSMD8, PSME3, PTBP1, PTDSS1, PTGES3, PTPMT1, PTPN1, PTPN11, PTPN23, PTRH2, PUF60, PUM1, PUM3, PXDN, RAB10, RAB14, RAB18, RAB1A, RAB1B, RAB31, RAB32, RAB34, RAB5A, RAB5B, RAB5C, RAB6A, RAB7A, RAB8A, RACK1, RAD23B, RALA, RAN, RANBP1, RANBP2, RANBP6, RANGAP1, RAP1B, RAP1GDS1, RARS1, RARS2, RAVER1, RBBP4, RBBP7, RBM25, RBM3, RBM39, RBX1, RCN1, RCN2, RDH11, REEP4, RELCH, RER1, RFC1, RFC2, RFC3, RFC4, RFC5, RFT1, RHEB, RHOA, RHOG, RHOT2, RIC8A, RICTOR, RIF1, RINT1, RNF213, RNH1, RPA1, RPAP1, RPL10, RPL10A, RPL11, RPL12, RPL13, RPL14, RPL15, RPL17, RPL18, RPL18A, RPL19, RPL21, RPL22, RPL23, RPL23A, RPL24, RPL27, RPL27A, RPL28, RPL29, RPL3, RPL30, RPL31, RPL32, RPL34, RPL35, RPL35A, RPL36, RPL36AL, RPL37A, RPL38, RPL4, RPL5, RPL6, RPL7, RPL7A, RPL8, RPL9, RPLP1, RPLP2, RPN1, RPN2, RPRD1A, RPRD1B, RPRD2, RPS10, RPS11, RPS12, RPS13, RPS14, RPS15, RPS15A, RPS16, RPS18, RPS19, RPS2, RPS20, RPS21, RPS23, RPS24, RPS25, RPS27, RPS27L, RPS28, RPS29, RPS3, RPS3A, RPS4X, RPS5, RPS6, RPS7, RPS8, RPS9, RPSA, RPTOR, RRBP1, RRM1, RRP1, RRP12, RRP1B, RSL1D1, RTCB, RTN4, RTRAF, RTTN, RUFY1, RUVBL1, RUVBL2, S100A10, S100A13, S100A4, S100A6, SACM1L, SAMHD1, SCAMP3, SCARB1, SCARB2, SCCPDH, SCP2, SCYL1, SCYL2, SDAD1, SDCBP, SDHA, SEC11A, SEC13, SEC16A, SEC22B, SEC31A, SEC61A1, SEC61B, SEC63, SERBP1, SERPINH1, SET, SF3A1, SF3A3, SF3B1, SF3B2, SF3B3, SFN, SFPQ, SFXN1, SGPL1, SGTA, SH3KBP1, SHMT2, SIGMAR1, SKIC2, SKIC3, SKIC8, SLC16A1, SLC16A3, SLC1A5, SLC25A1, SLC25A10, SLC25A11, SLC25A13, SLC25A17, SLC25A24, SLC25A3, SLC25A5, SLC25A6, SLC27A4, SLC2A1, SLC30A7, SLC35B2, SLC35E1, SLC38A5, SLC3A2, SLC7A11, SLC7A5, SLIRP, SMC1A, SMC2, SMC3, SMC4, SMG1, SMN1, SMPD4, SMU1, SND1, SNRNP200, SNRNP40, SNRNP70, SNRPD1, SNRPD2, SNRPD3, SNRPG, SNX1, SNX9, SORBS3, SPATS2L, SPCS2, SPCS3, SPG11, SPNS1, SPTLC1, SQSTM1, SRI, SRP14, SRP19, SRP54, SRP68, SRP72, SRP9, SRPRA, SRPRB, SRRM1, SRRM2, SRSF1, SRSF11, SRSF2, SRSF3, SSB, SSBP1, SSR4, SSRP1, STAT1, STAT3, STIP1, STOM, STOML2, STRAP, STT3A, STT3B, STX18, SUB1, SUN2, SUPT16H, SURF4, SYMPK, SYNCRIP, TAGLN2, TAMM41, TAP1, TAP2, TARBP1, TARDBP, TARS1, TBCD, TBL2, TCEA1, TCOF1, TCP1, TECR, TELO2, TEX10, TFAM, TFB1M, TFB2M, TFG, TFRC, TGFBI, THADA, TIMELESS, TIMM44, TIMM50, TKFC, TKT, TLE3, TLN1, TM9SF2, TM9SF3, TMCO1, TMED10, TMED7, TMED9, TMEM109, TMEM165, TMEM214, TMEM245, TMEM33, TMEM43, TMPO, TMX1, TMX2, TNFAIP2, TNPO1, TNPO3, TOMM70, TOP1, TOP2A, TOR1AIP1, TOR4A, TPD52L2, TPI1, TPM4, TRAM1, TRAP1, TRIM28, TRIM32, TRIP13, TRMT112, TRRAP, TSC2, TTC21B, TTC27, TTC9C, TTI1, TTI2, TTK, TUBA1B, TUBA4A, TUBB, TUBB2A, TUBB4B, TUBB6, TUBGCP2, TUBGCP3, TUBGCP4, TUFM, TXN, TXNDC5, TXNRD1, U2AF1, U2AF2, UBA1, UBAC2, UBE2I, UBE3B, UBE3C, UBL4A, UBQLN1, UBQLN2, UBQLN4, UBR4, UCK2, UFL1, UMPS, UNC13B, UNC13D, UNC45A, UQCRC1, UQCRC2, URB1, URB2, USE1, USO1, USP24, USP34, USP9X, UTP20, UTP6, VAC14, VAMP7, VAPA, VAPB, VARS1, VASP, VAT1, VCL, VCP, VDAC1, VDAC2, VDAC3, VIM, VPS16, VPS18, VPS26C, VPS33A, VPS35L, VPS41, VPS50, VPS51, VPS52, VPS53, VWA8, WAPL, WASHC5, WDR13, WDR7, WLS, XPO1, XPO4, XPO5, XPO6, XPO7, XPOT, XRCC5, XRCC6, YARS1, YBX1, YIF1A, YIF1B, YWHAB, YWHAE, YWHAG, YWHAH, YWHAQ, YWHAZ, ZC3HAV1, ZFYVE26, ZMPSTE24, ZW10, ZWILCH, ZZEF1
